Paper: PMC12107788
Gene lists read by software from the paper's tables and supplementary files (Rummagene). Names were converted to human gene symbols, whatever the organism studied; row order is not kept.

Column: 40478_2025_2033_MOESM1_ESM.docx-1-Antibody_List
Genes (13): BAX, CD63, CD9, GAP43, GOLGA2, NEFH, NGF, NGFR, NOS1, POU5F1, PTGS2, SOX2, TNF
